Paper: PMC10238566
Gene lists read by software from the paper's tables and supplementary files (Rummagene). Names were converted to human gene symbols, whatever the organism studied; row order is not kept.

Column: main.pdf-2-Family
Genes (11): ATP5PF F10 F11 F12 F2 F3 F5 F7 F8 F9 MAMLD1
